Gene lists read by software from the paper's tables and supplementary files (Rummagene). Names were converted to human gene symbols, whatever the organism studied; row order is not kept.

Genes (13): CD68 BCL2 BAG1 GAPDH SCUBE2 TFRC ERBB2 GSTM1 GRB7 PGR MYBL2 RPLP0 AURKA
Column: pone.0090642.s003.doc-0-Oncotype_Gene
Caption: [28], and their concordant Illumina names, are presented in Tables S1 and S2 in **File S1**  Table S1, List and description of genes related to Oncotype DX. Table S2, List and description of genes related to MammaPrint assay. Table S3, List of 82-genes significant associated to DMFS.(DOC)  Click here for additional data file

Genes (22): TFRC MYBL2 BCL2 ACTB CD68 BIRC5 GAPDH RPLP0 ZNF43 GSTM1 CTSV ERBB2 CCNB1 ESR1 MKI67 MMP11 GUSB GRB7 BAG1 PGR AURKA SCUBE2
Column: pone.0090642.s003.doc-0-Illumina_gene_name

Genes (63): PITRM1 FGF1 FGF18 LPCAT1 EXT1 ESM1 AP2B1 SERF1A NDC80 MTDH BBC3 MCM6 GSTM3 ALDH4A1 DCK ECT2 NUSAP1 FLT1 CENPA IGFBP5 CCNE2 QSOX2 EBF4 KDM7A SCUBE2 RUNDC1 TMEM74B RFC4 TSPYL5 RAB6B RASSF7 ORC6 GNAZ CMC2 ADGRG6 PLAAT1 EGLN1 PRC1 TGFB3 RTN4RL1 RECQL5 NMU GMPS CDC42BPA ECI2 MMP9 COL4A2 CCN4 UCHL5 EGLN3 DIAPH3 MSANTD3 ZNF385B OXCT1 GPR180 MELK STK32B SLC2A3 LIN9 PALM2AKAP2 DHX58 DTL CDCA7
Column: pone.0090642.s003.doc-1-MammaPrint_genes

Genes (61): PALM2AKAP2 FGF1 LPCAT2 RASSF7 MCM6 RECQL5 ECI2 MSANTD3 MELK AP2B1 PLAAT1 DTL CCNE2 SERF1A COL4A2 CENPA TSPYL5 ESM1 CCN4 QSOX1 DHX58 GNAZ STK32B EGLN3 FGF18 EXT1 MMP9 FLT1 TGFB3 MTDH CMC2 PRC1 GPR180 NMU GSTM3 RTN4RL1 UCHL5 IGFBP5 SLC2A3 CDC42BPA TMEM74B RFC4 RAB6B ECT2 NUSAP1 ADGRG6 BBC3 ORC6 SCUBE2 EGLN1 LIN9 NDC80 DIAPH3 MS4A7 ZNF385B ALDH4A1 DCK CDCA7 OXCT1 RUNDC1 PITRM1
Column: pone.0090642.s003.doc-1-Ilummina_name

Genes (69): EPB41L4B HEYL H6PD IFT38 FARSB F12 CEACAM5 BLVRA ZBBX FXYD3 MXD3 MICAL1 ADHFE1 TSPAN6 PATE2 CCR6 KIAA0319 PFAS SLC6A1 SCGB1C1 HECTD2 S100P ZMYND12 ORC6 RPS7 CYB561D2 LRFN5 SGSM2 ACKR3 UBTD1 CEACAM6 SSBP2 LILRB3 PSG4 GTF2F1 SNRNP40 EXOSC7 PSG3 MC1R ACSL5 COL4A1 PTRH2 NEURL4 CD93 NELL2 ESM1 ARHGEF6 PRND GCGR ANGPT2 IAH1 N4BP2L1 SALL3 CEMIP FOXS1 PCDH17 RAB5C TRO GPC6 CCNP ITGB4 ITIH5 BTBD8 ADIPOR1 PSG9 PGF COMTD1 RPL11 PLA2G10
Column: pone.0090642.s003.doc-2-Gene_symbole

Paper: PMC3944091
